Paper: PMC4395132
Gene lists read by software from the paper's tables and supplementary files (Rummagene). Names were converted to human gene symbols, whatever the organism studied; row order is not kept.

Column: supp_E14-12-1615v1_CombinedSupMats.pdf-0-PROTEIN
Caption: Supplemental Materials
Genes (8): AUP1 BCAP31 SYVN1 AMFR UBXN6 SEL1L UGGT1 DERL1
